Gene lists read by software from the paper's tables and supplementary files (Rummagene). Names were converted to human gene symbols, whatever the organism studied; row order is not kept.

Genes (1306): A2ML1 AAAS AARS1 ABCB1 ABCC1 ABCC4 ABCE1 ABCF1 ABHD2 ABRAXAS2 ACACA ACACB ACLY ACO1 ACO2 ACSL1 ACSL3 ACSL4 ACTN4 ACTR2 ADD1 ADRM1 ADSL AFDN AFG2B AGA AHCY AHNAK AHSG ALDH18A1 ALDH3A2 ALDH7A1 ALDH9A1 ALDOA ALG1 ALG3 ALOX12B ALOXE3 AMBRA1 AMFR AMOT AMOTL2 AMY1A ANAPC1 ANAPC5 ANAPC7 ANKHD1 ANKRD13A ANKRD13B ANXA1 ANXA2 ANXA6 ANXA7 AP1G1 AP2B1 AP2M1 AP2S1 AP3D1 AP3M1 APEH API5 APOD APOL2 APPBP2 APPL1 ARCN1 ARG1 ARIH1 ARL2 ARMC6 ASAH1 ASCC3 ASNS ASXL2 ATAD3B ATF4 ATF6 ATF6B ATG2B ATG9A ATIC ATP1A1 ATP1B3 ATP2A2 ATP5F1A ATP5F1B ATP6AP1 ATP6V0A1 ATP6V0D1 ATP6V1A ATP6V1H ATXN10 ATXN3 AUP1 AURKB AZGP1 BAG6 BAK1 BASP1 BBS2 BBS7 BCAP31 BCAT1 BCOR BECN1 BHLHE40 BLMH BNIP3 BPIFA1 BRAP BRAT1 BSG BTBD10 BTBD6 BTN2A2 BUB1 BUB3 CAD CALML3 CALML5 CALR CAND1 CANX CAPN1 CAPN7 CAPZA1 CASP14 CAT CAVIN1 CBX5 CCAR2 CCDC138 CCDC14 CCDC47 CCDC50 CCNC CCND1 CCND2 CCT2 CCT3 CCT4 CCT5 CCT6A CCT7 CCT8 CD151 CD2AP CDC123 CDC20 CDC23 CDC25A CDC27 CDC45 CDC50A CDC5L CDC6 CDC7 CDC73 CDK1 CDK2 CDKAL1 CDSN CDT1 CENPU CERS2 CFAP20 CFAP36 CHD1L CHD4 CHRNA5 CHTF18 CIAPIN1 CIB1 CKAP2 CKAP4 CKAP5 CKB CKM CKMT1A CLCC1 CLCN3 CLINT1 CLP1 CLPTM1 CLPTM1L CLTC CLU CLUH CNOT1 CNOT8 CNP COG2 COL1A1 COL1A2 COPA COPB1 COPB2 COPG1 COPS3 COPS6 COPS7A CPA4 CPD CPNE1 CPNE3 CPSF1 CPSF3 CRBN CREB3 CS CSDE1 CSE1L CSNK1E CST4 CST6 CSTA CSTB CTDNEP1 CTNNA1 CTNNB1 CTNND1 CTPS1 CTPS2 CTSA CTSB CTSC CTSD CTSV CTTN CUL1 CUL2 CUL3 CUL4B CYP51A1 DARS1 DARS2 DCAF7 DCD DCTN1 DCTN4 DCXR DDB1 DDI2 DDIT4 DDOST DDX1 DDX17 DDX21 DDX39B DDX3X DDX47 DDX5 DDX56 DHCR7 DHX15 DHX16 DHX30 DHX36 DHX9 DIS3 DMAP1 DMBT1 DNA2 DNAAF5 DNAJA1 DNAJA2 DNAJB2 DNAJB6 DNAJC11 DNAJC7 DNMT1 DPH1 DPYSL4 DRG1 DRG2 DSC1 DSC3 DSCC1 DSG2 DTL DYNC1H1 DYNC2H1 EBNA1BP2 ECD ECM1 ECPAS EEF1D EEF1G EEF2 EFTUD2 EID1 EIF2A EIF2B3 EIF2S1 EIF2S2 EIF2S3 EIF3A EIF3B EIF3D EIF3E EIF3F EIF3I EIF3L EIF4A1 EIF4A3 EIF4B EIF4G1 EIF4G2 EIF5 EIF5B EIF6 ELAVL1 ELOB ELP2 ELP3 EMC1 EMC3 EMD ENO1 ENO3 EPB41 EPB41L3 EPHA7 EPN2 EPPK1 EPRS1 EPS15 EPS15L1 ERCC2 ERGIC3 ERMP1 ESPL1 ETF1 ETFA ETNK1 EXOSC10 EXOSC2 EXOSC4 EXOSC9 EXT2 EZR FABP5 FADS1 FADS2 FAF1 FAF2 FAM199X FAM8A1 FANCA FANCD2 FANCI FANCL FAR1 FAR2 FARSA FARSB FASN FBL FBXO21 FBXO3 FDFT1 FDPS FEM1B FEN1 FIRRM FKBP4 FLII FLNA FLNB FLNC FLOT2 FLT4 FOXRED2 FSCN1 FUBP1 FUNDC2 FXN FXR1 FZR1 G3BP1 G6PD GAA GANAB GAPDH GAPVD1 GARS1 GART GATAD2B GCN1 GDI2 GEMIN4 GEMIN5 GET3 GGA3 GGCT GGCX GGH GLMN GLRX3 GLUL GLYR1 GM2A GMPS GNA11 GNAI3 GNAS GOLGA3 GOLGB1 GOT1 GPI GPS1 GSDMA GSN GSR GSS GSTP1 GTF2I GTF3C1 GTF3C3 GTF3C5 GUCY1B1 H2BC26 H4C1 HACD3 HACL1 HADHA HAL HARS1 HAUS5 HBA1 HBB HBS1L HDAC2 HDLBP HEATR1 HECTD1 HECTD3 HELLS HERC3 HERC4 HEXB HGS HIF1A HLA-A HLA-B HLA-DOA HLCS HLTF HM13 HMGCR HMGCS1 HMOX1 HNRNPA2B1 HNRNPC HNRNPD HNRNPH1 HNRNPK HNRNPL HNRNPM HNRNPU HNRNPUL1 HPRT1 HPS6 HSD17B4 HSP90AA1 HSP90AB1 HSP90B1 HSPA2 HSPA4 HSPA4L HSPA5 HSPA8 HSPA9 HSPB1 HSPD1 HSPH1 HTT HUWE1 IARS1 IARS2 IDE IDH1 IFNGR1 IFT56 IGF2BP1 IGF2BP2 IGF2BP3 IGF2R IK IL36G ILF2 ILF3 IMMT IMPA2 IMPDH2 INTS11 INTS7 IPO11 IPO5 IPO7 IPO8 IQGAP1 IREB2 IRS4 ISYNA1 ITCH ITGAV ITGB1 ITM2C IVL JAK1 JCHAIN JUP KARS1 KBTBD6 KCTD10 KDM5B KDM5C KEAP1 KHDRBS1 KHSRP KIF11 KIF1A KIF2C KIF3A KIF5B KIFAP3 KLC1 KLHL11 KLHL12 KLHL13 KLHL26 KMT5A KNTC1 KPLCE KPNA2 KPNB1 KTN1 LACRT LAMC1 LAMP1 LAP3 LARP1 LARP4B LARS1 LAS1L LBR LCLAT1 LCMT2 LCN1 LCN2 LCP1 LDHA LDHB LETM1 LGALS7 LMNA LMNB1 LMNB2 LNPEP LORICRIN LPCAT1 LRBA LRP10 LRPPRC LRR1 LRRC40 LRRC42 LRRC47 LRRC59 LSS LTA4H LTF LUC7L2 LYPLA1 LYZ LZTR1 MACO1 MACROH2A1 MAEA MAGED1 MAGED4 MAGT1 MAP1B MAP1S MAP3K1 MAP4 MARCHF6 MARCKS MARS1 MAT2A MAT2B MAVS MCCC1 MCL1 MCM10 MCM2 MCM3 MCM4 MCM5 MCM6 MCM7 MCMBP MDH1 MDH2 MDN1 ME1 MED16 MED23 MED24 MELK METAP2 MFAP1 MFAP3 MFN1 MFN2 MGA MIB1 MID1 MINDY1 MINDY2 MINDY3 MKI67 MKRN1 MMS22L MOAP1 MORC3 MORC4 MPI MPO MRPL3 MSH2 MSH6 MTA2 MTDH MTHFD1 MTHFD2 MTO1 MTOR MTR MTREX MTX1 MYC MYCBP2 MYH10 MYH9 MYL6 MYO1B MYO6 NAA15 NACA NAE1 NAP1L1 NASP NBN NCAM1 NCAPG NCAPG2 NCAPH NCCRP1 NCKAP1 NCLN NCOA4 NCR3LG1 NDUFA13 NDUFB10 NEDD8 NEFL NEFM NEIL3 NEK9 NEMP1 NEU2 NF2 NFE2L2 NFKB2 NFYC NGLY1 NME1 NOB1 NOC2L NOL11 NONO NOP2 NOP56 NPC1 NPEPPS NPLOC4 NPM1 NRAS NRDC NSF NSFL1C NSMCE4A NSUN2 NSUN5 NUB1 NUCLEOLIN NUDC NUDT5 NUFIP2 NUMA1 NUP107 NUP133 NUP153 NUP155 NUP160 NUP188 NUP205 NUP210 NUP214 NUP85 NUP88 NUP93 NUP98 OBI1 OCLN OCRL OFD1 OGA OGT OPTN ORC1 OTUD5 P4HB PA2G4 PABPC1 PABPC4 PABPC4L PAF1 PAPOLA PARP1 PC PCBP1 PCBP2 PCCA PCCB PCGF6 PCM1 PCNA PDCD4 PDCD6IP PDE12 PDIA3 PDIA4 PEBP1 PELO PES1 PEX5 PFAS PFKM PFKP PGD PGM3 PHB1 PHB2 PHF8 PHGDH PI4K2A PI4KA PIAS1 PIAS4 PIBF1 PIGK PIGR PIK3C2A PIK3R4 PIM3 PINK1 PIP PIP5K1A PJA1 PJA2 PKM PKP1 PLAA PLBD1 PLD3 PLEC PLS3 PMF1 PMPCA PNMA1 PNP PNPLA2 POF1B POLA2 POLD1 POLD2 POLDIP3 POLE POLG POLH POLR1B POLR2A POLR2B POLR2E POLR3A PPA1 PPAT PPIA PPIL4 PPM1G PPP1CA PPP1R7 PPP2R1A PPP2R2A PPP2R5D PPP2R5E PPP4C PPP6R3 PRDX1 PRDX2 PRDX6 PRH1 PRIM1 PRIM2 PRKAR1A PRKDC PRMT2IP PRMT5 PRP4K PRPF19 PRPF4 PRPF6 PRPF8 PRPSAP1 PRRC2A PRRC2C PRSS3 PSAT1 PSMA1 PSMA2 PSMA3 PSMA4 PSMA5 PSMA6 PSMA7 PSMB1 PSMB2 PSMB3 PSMB4 PSMB5 PSMB6 PSMB7 PSMC1 PSMC2 PSMC3 PSMC4 PSMC5 PSMC6 PSMD1 PSMD11 PSMD12 PSMD13 PSMD2 PSMD3 PSMD4 PSMD6 PSMD7 PSMD8 PTBP1 PTDSS1 PTOV1 PUF60 PYGL QARS1 QPCT QSOX1 QTRT2 RAB5C RAB7A RABGEF1 RACGAP1 RACK1 RAD18 RAD21 RAD23A RAD23B RAD50 RAD51C RADX RANBP2 RANGAP1 RARS1 RASA1 RBM14 RBM17 RBM27 RBM39 RCC2 RDH10 RDH11 RDX RECQL RFC1 RFC2 RFC3 RFT1 RFWD3 RHOBTB3 RHOT2 RHPN2 RIOK3 RMND1 RNF149 RNF167 RNF168 RNF187 RNF216 RNF220 RNF25 RNF31 RNF40 RNGTT RNH1 RNPEP RPA1 RPAP3 RPL10 RPL10A RPL11 RPL13 RPL13A RPL14 RPL15 RPL18 RPL18A RPL19 RPL22 RPL23 RPL23A RPL24 RPL26 RPL27 RPL29 RPL3 RPL30 RPL31 RPL4 RPL5 RPL6 RPL7 RPL7A RPL7L1 RPL8 RPLP0 RPLP2 RPN1 RPN2 RPS10 RPS11 RPS13 RPS14 RPS15A RPS16 RPS17 RPS18 RPS20 RPS23 RPS25 RPS3 RPS3A RPS4X RPS6 RPS7 RPS8 RPS9 RPSA RRBP1 RRM1 RRM2 RTCB RTL8C RTN3 RUSF1 RUVBL1 RUVBL2 S100A14 S100A16 S100A7 S100A8 S100A9 S100P SAMHD1 SAP30BP SARAF SARS1 SCAF11 SCAMP3 SCCPDH SCFD1 SCGB1D2 SCML2 SDR9C7 SEC11A SEC23A SEC24C SEC61A1 SEC62 SEC63 SELENOS SEMG1 SEMG2 SEPTIN11 SEPTIN2 SEPTIN7 SERBP1 SERPINA12 SERPINA3 SERPINB1 SERPINB12 SERPINB2 SERPINB3 SERPINB4 SERPINB7 SERPINB8 SERPINE2 SERPINH1 SET SETDB1 SF3A1 SF3B1 SF3B2 SF3B3 SFN SFPQ SFXN1 SGCE SGSH SGTA SH3GLB1 SHCBP1 SHMT1 SHMT2 SKAP2 SKIC3 SKP2 SLC12A2 SLC1A5 SLC25A13 SLC25A3 SLC25A5 SLC27A4 SLC30A6 SLC38A1 SLC38A10 SLC38A12 SLC39A14 SLC3A2 SLC4A2 SLC5A6 SLC6A15 SLC6A8 SLC7A5 SLFN11 SMARCA1 SMARCA5 SMARCB1 SMARCC1 SMC1A SMC2 SMC3 SMC4 SMC6 SMCR8 SMG8 SMPD4 SNAP47 SND1 SNRNP200 SNRPA1 SNW1 SNX1 SNX14 SNX2 SNX4 SNX7 SNX9 SOD1 SORT1 SPAG5 SPAG9 SPART SPCS3 SPEN SPG11 SPRR1B SPRR2G SPRR3 SPRTN SPTBN1 SPTLC1 SQSTM1 SRM SRP54 SRP68 SRPRB SRRM2 SRSF1 SRSF11 SRSF9 SSR4 SSRP1 ST13 STAT1 STAU1 STIP1 STK26 STT3A STX5 STXBP2 SUMO1 SUMO2 SUPT16H SUV39H1 SV2A SWAP70 SYNCRIP TALDO1 TAP2 TARS1 TASOR TBC1D15 TBCD TBL3 TCAF1 TCEAL4 TCEAL9 TCERG1 TCP1 TDP2 TECR TEDC1 TELO2 TENT2 TF TFRC TGM1 TGM3 THADA TIPIN TKT TLE3 TLN1 TM9SF3 TMBIM6 TMCO1 TMED9 TMEM161A TMEM161B TMEM245 TMEM259 TMEM43 TMEM59 TMEM63A TMPO TMX2 TNFAIP1 TNFRSF10D TNKS TNKS2 TNPO1 TOLLIP TOM1 TOM1L1 TOM1L2 TOP1 TOP2A TOP2B TOP3A TOX4 TP53 TPI1 TPM1 TPM3 TPP1 TPR TRAFD1 TRAP1 TRAPPC8 TRIM11 TRIM26 TRIM27 TRIM28 TRIM32 TRIP12 TRIP13 TRMT1 TRO TRPC4AP TRRAP TSC2 TSPAN10 TTC1 TTC21B TTC4 TTLL12 TUBA1B TUBB TUBB2A TUBB3 TUBG1 TUBGCP2 TUFM TUSC3 TXLNA TXLNG TXN U2SURP UBA1 UBA6 UBAC1 UBAP2L UBE2O UBE3A UBE3C UBE4A UBE4B UBL7 UBQLN2 UBQLN4 UBR4 UBXN1 UBXN7 UCHL5 UCK2 UFD1 UHRF1 UIMC1 UMPS UNC45A UPF1 URB1 URB2 UROD USP11 USP14 USP25 USP38 USP48 USP5 USP7 USP9X UTP18 UTP4 UTP6 UXT VARS1 VAT1 VCL VCP VCPIP1 VDAC1 VDAC2 VIM VPS16 VPS18 VPS33A VPS35 VPS45 VPS4A VSIG8 WASHC5 WBP2 WDR12 WDR26 WDR35 WDR36 WDR43 WDR6 WDR77 WFS1 WLS WRAP73 WRN WRNIP1 XAB2 XBP1 XPO1 XRCC3 XRCC5 XRCC6 YARS1 YBX1 YIPF5 YME1L1 YOD1 YWHAE YWHAQ YWHAZ ZBTB33 ZC3H11A ZC3H14 ZC3HAV1 ZCCHC12 ZFYVE16 ZG16B ZMPSTE24 ZMYM2 ZNF451 ZNF724 ZRANB1 ZSWIM6 ZUP1 ZWINT
Column: 12964_2025_2091_MOESM9_ESM.xlsx-CRBN_BTZ_vs_CRBN-Genes

Genes (1306): A2ML1 AAAS AARS1 ABCB1 ABCC1 ABCC4 ABCE1 ABCF1 ABHD2 ABRAXAS2 ACACA ACACB ACLY ACO1 ACO2 ACSL1 ACSL3 ACSL4 ACTN4 ACTR2 ADD1 ADRM1 ADSL AFDN AFG2B AGA AHCY AHNAK AHSG ALDH18A1 ALDH3A2 ALDH7A1 ALDH9A1 ALDOA ALG1 ALG3 ALOX12B ALOXE3 AMBRA1 AMFR AMOT AMOTL2 AMY1A ANAPC1 ANAPC5 ANAPC7 ANKHD1 ANKRD13A ANKRD13B ANXA1 ANXA2 ANXA6 ANXA7 AP1G1 AP2B1 AP2M1 AP2S1 AP3D1 AP3M1 APEH API5 APOD APOL2 APPBP2 APPL1 ARCN1 ARG1 ARIH1 ARL2 ARMC6 ASAH1 ASCC3 ASNS ASXL2 ATAD3B ATF4 ATF6 ATF6B ATG2B ATG9A ATIC ATP1A1 ATP1B3 ATP2A2 ATP5F1A ATP5F1B ATP6AP1 ATP6V0A1 ATP6V0D1 ATP6V1A ATP6V1H ATXN10 ATXN3 AUP1 AURKB AZGP1 BAG6 BAK1 BASP1 BBS2 BBS7 BCAP31 BCAT1 BCOR BECN1 BHLHE40 BLMH BNIP3 BPIFA1 BRAP BRAT1 BSG BTBD10 BTBD6 BTN2A2 BUB1 BUB3 CAD CALML3 CALML5 CALR CAND1 CANX CAPN1 CAPN7 CAPZA1 CASP14 CAT CAVIN1 CBX5 CCAR2 CCDC138 CCDC14 CCDC47 CCDC50 CCNC CCND1 CCND2 CCT2 CCT3 CCT4 CCT5 CCT6A CCT7 CCT8 CD151 CD2AP CDC123 CDC20 CDC23 CDC25A CDC27 CDC45 CDC50A CDC5L CDC6 CDC7 CDC73 CDK1 CDK2 CDKAL1 CDSN CDT1 CENPU CERS2 CFAP20 CFAP36 CHD1L CHD4 CHRNA5 CHTF18 CIAPIN1 CIB1 CKAP2 CKAP4 CKAP5 CKB CKM CKMT1A CLCC1 CLCN3 CLINT1 CLP1 CLPTM1 CLPTM1L CLTC CLU CLUH CNOT1 CNOT8 CNP COG2 COL1A1 COL1A2 COPA COPB1 COPB2 COPG1 COPS3 COPS6 COPS7A CPA4 CPD CPNE1 CPNE3 CPSF1 CPSF3 CRBN CREB3 CS CSDE1 CSE1L CSNK1E CST4 CST6 CSTA CSTB CTDNEP1 CTNNA1 CTNNB1 CTNND1 CTPS1 CTPS2 CTSA CTSB CTSC CTSD CTSV CTTN CUL1 CUL2 CUL3 CUL4B CYP51A1 DARS1 DARS2 DCAF7 DCD DCTN1 DCTN4 DCXR DDB1 DDI2 DDIT4 DDOST DDX1 DDX17 DDX21 DDX39B DDX3X DDX47 DDX5 DDX56 DHCR7 DHX15 DHX16 DHX30 DHX36 DHX9 DIS3 DMAP1 DMBT1 DNA2 DNAAF5 DNAJA1 DNAJA2 DNAJB2 DNAJB6 DNAJC11 DNAJC7 DNMT1 DPH1 DPYSL4 DRG1 DRG2 DSC1 DSC3 DSCC1 DSG2 DTL DYNC1H1 DYNC2H1 EBNA1BP2 ECD ECM1 ECPAS EEF1D EEF1G EEF2 EFTUD2 EID1 EIF2A EIF2B3 EIF2S1 EIF2S2 EIF2S3 EIF3A EIF3B EIF3D EIF3E EIF3F EIF3I EIF3L EIF4A1 EIF4A3 EIF4B EIF4G1 EIF4G2 EIF5 EIF5B EIF6 ELAVL1 ELOB ELP2 ELP3 EMC1 EMC3 EMD ENO1 ENO3 EPB41 EPB41L3 EPHA7 EPN2 EPPK1 EPRS1 EPS15 EPS15L1 ERCC2 ERGIC3 ERMP1 ESPL1 ETF1 ETFA ETNK1 EXOSC10 EXOSC2 EXOSC4 EXOSC9 EXT2 EZR FABP5 FADS1 FADS2 FAF1 FAF2 FAM199X FAM8A1 FANCA FANCD2 FANCI FANCL FAR1 FAR2 FARSA FARSB FASN FBL FBXO21 FBXO3 FBXW7 FDFT1 FDPS FEM1B FEN1 FIRRM FKBP4 FLII FLNA FLNB FLNC FLOT2 FLT4 FOXRED2 FSCN1 FUBP1 FUNDC2 FXN FXR1 FZR1 G3BP1 G6PD GAA GANAB GAPDH GAPVD1 GARS1 GART GATAD2B GCN1 GDI2 GEMIN4 GEMIN5 GET3 GGA3 GGCT GGCX GGH GLMN GLRX3 GLUL GLYR1 GM2A GMPS GNA11 GNAI3 GNAS GOLGA3 GOLGB1 GOT1 GPI GPS1 GSDMA GSN GSR GSS GSTP1 GTF2I GTF3C1 GTF3C3 GTF3C5 GUCY1B1 H2BC26 H4C1 HACD3 HACL1 HADHA HAL HARS1 HAUS5 HBA1 HBB HBS1L HDAC2 HDLBP HEATR1 HECTD1 HECTD3 HELLS HERC3 HERC4 HEXB HGS HIF1A HLA-A HLA-B HLA-DOA HLCS HLTF HM13 HMGCR HMGCS1 HMOX1 HNRNPA2B1 HNRNPC HNRNPD HNRNPH1 HNRNPK HNRNPL HNRNPM HNRNPU HNRNPUL1 HPRT1 HPS6 HSD17B4 HSP90AA1 HSP90AB1 HSP90B1 HSPA2 HSPA4 HSPA4L HSPA5 HSPA8 HSPA9 HSPB1 HSPD1 HSPH1 HTT HUWE1 IARS1 IARS2 IDE IDH1 IFNGR1 IFT56 IGF2BP1 IGF2BP2 IGF2BP3 IGF2R IK IL36G ILF2 ILF3 IMMT IMPA2 IMPDH2 INTS11 INTS7 IPO11 IPO5 IPO7 IPO8 IQGAP1 IREB2 IRS4 ISYNA1 ITCH ITGAV ITGB1 ITM2C JAK1 JCHAIN JUP KARS1 KBTBD6 KCTD10 KDM5B KDM5C KEAP1 KHDRBS1 KHSRP KIF11 KIF1A KIF2C KIF3A KIF5B KIFAP3 KLC1 KLHL11 KLHL12 KLHL13 KLHL26 KMT5A KNTC1 KPLCE KPNA2 KPNB1 KTN1 LACRT LAMC1 LAMP1 LAP3 LARP1 LARP4B LARS1 LAS1L LBR LCLAT1 LCMT2 LCN1 LCN2 LCP1 LDHA LDHB LETM1 LGALS7 LMNA LMNB1 LMNB2 LNPEP LORICRIN LPCAT1 LRBA LRP10 LRPPRC LRR1 LRRC40 LRRC42 LRRC47 LRRC59 LSS LTA4H LTF LUC7L2 LYPLA1 LYZ LZTR1 MACO1 MACROH2A1 MAEA MAGED1 MAGED4 MAGT1 MAP1B MAP1S MAP3K1 MAP4 MARCHF6 MARCKS MARS1 MAT2A MAT2B MAVS MCCC1 MCL1 MCM10 MCM2 MCM3 MCM4 MCM5 MCM6 MCM7 MCMBP MDH1 MDH2 MDN1 ME1 MED16 MED23 MED24 MELK METAP2 MFAP1 MFAP3 MFN1 MFN2 MGA MIB1 MID1 MINDY1 MINDY2 MINDY3 MKI67 MKRN1 MMS22L MOAP1 MORC3 MORC4 MPI MPO MRPL3 MSH2 MSH6 MTA2 MTDH MTHFD1 MTHFD2 MTO1 MTOR MTR MTREX MTX1 MYC MYCBP2 MYH10 MYH9 MYL6 MYO1B MYO6 NAA15 NACA NAE1 NAP1L1 NASP NBN NCAM1 NCAPG NCAPG2 NCAPH NCCRP1 NCKAP1 NCLN NCOA4 NCR3LG1 NDUFA13 NDUFB10 NEDD8 NEFL NEFM NEIL3 NEK9 NEMP1 NEU2 NF2 NFE2L2 NFKB2 NFYC NGLY1 NME1 NOB1 NOC2L NOL11 NONO NOP2 NOP56 NPC1 NPEPPS NPLOC4 NPM1 NRAS NRDC NSF NSFL1C NSMCE4A NSUN2 NSUN5 NUB1 NUCLEOLIN NUDC NUDT5 NUFIP2 NUMA1 NUP107 NUP133 NUP153 NUP155 NUP160 NUP188 NUP205 NUP210 NUP214 NUP85 NUP88 NUP93 NUP98 OBI1 OCLN OCRL OFD1 OGA OGT OPTN ORC1 OTUD5 P4HB PA2G4 PABPC1 PABPC4 PABPC4L PAF1 PAPOLA PARP1 PC PCBP1 PCBP2 PCCA PCCB PCGF6 PCM1 PCNA PDCD4 PDCD6IP PDE12 PDIA3 PDIA4 PEBP1 PELO PES1 PEX5 PFAS PFKM PFKP PGD PGM3 PHB1 PHB2 PHF8 PHGDH PI4K2A PI4KA PIAS1 PIAS4 PIBF1 PIGK PIGR PIK3C2A PIK3R4 PIM3 PINK1 PIP PIP5K1A PJA1 PJA2 PKM PKP1 PLAA PLBD1 PLD3 PLEC PLS3 PMF1 PMPCA PNMA1 PNP PNPLA2 POF1B POLA2 POLD1 POLD2 POLDIP3 POLE POLG POLH POLR1B POLR2A POLR2B POLR2E POLR3A PPA1 PPAT PPIA PPIL4 PPM1G PPP1CA PPP1R7 PPP2R1A PPP2R2A PPP2R5D PPP2R5E PPP4C PPP6R3 PRDX1 PRDX2 PRDX6 PRH1 PRIM1 PRIM2 PRKAR1A PRKDC PRMT2IP PRMT5 PRP4K PRPF19 PRPF4 PRPF6 PRPF8 PRPSAP1 PRRC2A PRRC2C PRSS3 PSAT1 PSMA1 PSMA2 PSMA3 PSMA4 PSMA5 PSMA6 PSMA7 PSMB1 PSMB2 PSMB3 PSMB4 PSMB5 PSMB6 PSMB7 PSMC1 PSMC2 PSMC3 PSMC4 PSMC5 PSMC6 PSMD1 PSMD11 PSMD12 PSMD13 PSMD2 PSMD3 PSMD4 PSMD6 PSMD7 PSMD8 PTBP1 PTDSS1 PTOV1 PUF60 PYGL QARS1 QPCT QSOX1 QTRT2 RAB5C RAB7A RABGEF1 RACGAP1 RACK1 RAD18 RAD21 RAD23A RAD23B RAD50 RAD51C RADX RANBP2 RANGAP1 RARS1 RASA1 RBM14 RBM17 RBM27 RBM39 RCC2 RDH10 RDH11 RDX RECQL RFC1 RFC2 RFC3 RFT1 RFWD3 RHOBTB3 RHOT2 RHPN2 RIOK3 RMND1 RNF149 RNF167 RNF168 RNF187 RNF216 RNF220 RNF25 RNF31 RNF40 RNGTT RNH1 RNPEP RPA1 RPAP3 RPL10 RPL10A RPL11 RPL13 RPL13A RPL14 RPL15 RPL18 RPL18A RPL19 RPL22 RPL23 RPL23A RPL24 RPL26 RPL27 RPL29 RPL3 RPL30 RPL31 RPL4 RPL5 RPL6 RPL7 RPL7A RPL7L1 RPL8 RPLP0 RPLP2 RPN1 RPN2 RPS10 RPS11 RPS13 RPS14 RPS15A RPS16 RPS17 RPS18 RPS20 RPS23 RPS25 RPS3 RPS3A RPS4X RPS6 RPS7 RPS8 RPS9 RPSA RRBP1 RRM1 RRM2 RTCB RTL8C RTN3 RUSF1 RUVBL1 RUVBL2 S100A14 S100A16 S100A7 S100A8 S100A9 S100P SAMHD1 SAP30BP SARAF SARS1 SCAF11 SCAMP3 SCCPDH SCFD1 SCGB1D2 SCML2 SDR9C7 SEC11A SEC23A SEC24C SEC61A1 SEC62 SEC63 SELENOS SEMG1 SEMG2 SEPTIN11 SEPTIN2 SEPTIN7 SERBP1 SERPINA12 SERPINA3 SERPINB1 SERPINB12 SERPINB2 SERPINB3 SERPINB4 SERPINB7 SERPINB8 SERPINE2 SERPINH1 SET SETDB1 SF3A1 SF3B1 SF3B2 SF3B3 SFN SFPQ SFXN1 SGCE SGSH SGTA SH3GLB1 SHCBP1 SHMT1 SHMT2 SKAP2 SKIC3 SKP2 SLC12A2 SLC1A5 SLC25A13 SLC25A3 SLC25A5 SLC27A4 SLC30A6 SLC38A1 SLC38A10 SLC38A12 SLC39A14 SLC3A2 SLC4A2 SLC5A6 SLC6A15 SLC6A8 SLC7A5 SLFN11 SMARCA1 SMARCA5 SMARCB1 SMARCC1 SMC1A SMC2 SMC3 SMC4 SMC6 SMCR8 SMG8 SMPD4 SNAP47 SND1 SNRNP200 SNRPA1 SNW1 SNX1 SNX14 SNX2 SNX4 SNX7 SNX9 SOD1 SORT1 SPAG5 SPAG9 SPART SPCS3 SPEN SPG11 SPRR1B SPRR2G SPRR3 SPRTN SPTBN1 SPTLC1 SQSTM1 SRM SRP54 SRP68 SRPRB SRRM2 SRSF1 SRSF11 SRSF9 SSR4 SSRP1 ST13 STAT1 STAU1 STIP1 STK26 STT3A STX5 STXBP2 SUMO1 SUMO2 SUPT16H SUV39H1 SV2A SWAP70 SYNCRIP TALDO1 TAP2 TARS1 TASOR TBC1D15 TBCD TBL3 TCAF1 TCEAL4 TCEAL9 TCERG1 TCP1 TDP2 TECR TEDC1 TELO2 TENT2 TF TFRC TGM1 TGM3 THADA TIPIN TKT TLE3 TLN1 TM9SF3 TMBIM6 TMCO1 TMED9 TMEM161A TMEM161B TMEM245 TMEM259 TMEM43 TMEM59 TMEM63A TMPO TMX2 TNFAIP1 TNFRSF10D TNKS TNKS2 TNPO1 TOLLIP TOM1 TOM1L1 TOM1L2 TOP1 TOP2A TOP2B TOP3A TOX4 TP53 TPI1 TPM1 TPM3 TPP1 TPR TRAFD1 TRAP1 TRAPPC8 TRIM11 TRIM26 TRIM27 TRIM28 TRIM32 TRIP12 TRIP13 TRMT1 TRO TRPC4AP TRRAP TSC2 TSPAN10 TTC1 TTC21B TTC4 TTLL12 TUBA1B TUBB TUBB2A TUBB3 TUBG1 TUBGCP2 TUFM TUSC3 TXLNA TXLNG TXN U2SURP UBA1 UBA6 UBAC1 UBAP2L UBE2O UBE3A UBE3C UBE4A UBE4B UBL7 UBQLN2 UBQLN4 UBR4 UBXN1 UBXN7 UCHL5 UCK2 UFD1 UHRF1 UIMC1 UMPS UNC45A UPF1 URB1 URB2 UROD USP11 USP14 USP25 USP38 USP48 USP5 USP7 USP9X UTP18 UTP4 UTP6 UXT VARS1 VAT1 VCL VCP VCPIP1 VDAC1 VDAC2 VIM VPS16 VPS18 VPS33A VPS35 VPS45 VPS4A VSIG8 WASHC5 WBP2 WDR12 WDR26 WDR35 WDR36 WDR43 WDR6 WDR77 WFS1 WLS WRAP73 WRN WRNIP1 XAB2 XBP1 XPO1 XRCC3 XRCC5 XRCC6 YARS1 YBX1 YIPF5 YME1L1 YOD1 YWHAE YWHAQ YWHAZ ZBTB33 ZC3H11A ZC3H14 ZC3HAV1 ZCCHC12 ZFYVE16 ZG16B ZMPSTE24 ZMYM2 ZNF451 ZNF724 ZRANB1 ZSWIM6 ZUP1 ZWINT
Column: 12964_2025_2091_MOESM10_ESM.xlsx-CRBN_BTZ_vs_CRBN_BTZ_MLN-Genes

Genes (1307): A2ML1 AAAS AARS1 ABCB1 ABCC1 ABCC4 ABCE1 ABCF1 ABHD2 ABRAXAS2 ACACA ACACB ACLY ACO1 ACO2 ACSL1 ACSL3 ACSL4 ACTN4 ACTR2 ADD1 ADRM1 ADSL AFDN AFG2B AGA AHCY AHNAK AHSG AK1 ALDH18A1 ALDH3A2 ALDH7A1 ALDH9A1 ALDOA ALG1 ALG3 ALOX12B ALOXE3 AMBRA1 AMFR AMOT AMOTL2 AMY1A ANAPC1 ANAPC5 ANAPC7 ANKHD1 ANKRD13A ANKRD13B ANXA1 ANXA2 ANXA6 ANXA7 AP1G1 AP2B1 AP2M1 AP2S1 AP3D1 AP3M1 APEH API5 APOD APOL2 APPBP2 APPL1 ARCN1 ARG1 ARIH1 ARL2 ARMC6 ASAH1 ASCC3 ASNS ASXL2 ATAD3B ATF4 ATF6 ATF6B ATG2B ATG9A ATIC ATP1A1 ATP1B3 ATP2A2 ATP5F1A ATP5F1B ATP6AP1 ATP6V0A1 ATP6V0D1 ATP6V1A ATP6V1H ATXN10 ATXN3 AUP1 AURKB AZGP1 BAG6 BAK1 BASP1 BBS2 BBS7 BCAP31 BCAT1 BCOR BECN1 BHLHE40 BLMH BNIP3 BPIFA1 BRAP BRAT1 BSG BTBD10 BTBD6 BTN2A2 BUB1 BUB3 CAD CALML3 CALML5 CALR CAND1 CANX CAPN1 CAPN7 CAPZA1 CASP14 CAT CAVIN1 CBX5 CCAR2 CCDC138 CCDC14 CCDC47 CCDC50 CCNC CCND1 CCND2 CCT2 CCT3 CCT4 CCT5 CCT6A CCT7 CCT8 CD151 CD2AP CDC123 CDC20 CDC23 CDC25A CDC27 CDC45 CDC50A CDC5L CDC6 CDC7 CDC73 CDK1 CDK2 CDKAL1 CDSN CDT1 CENPU CERS2 CFAP20 CFAP36 CHD1L CHD4 CHRNA5 CHTF18 CIAPIN1 CIB1 CKAP2 CKAP4 CKAP5 CKB CKM CKMT1A CLCC1 CLCN3 CLINT1 CLP1 CLPTM1 CLPTM1L CLTC CLU CLUH CNOT1 CNOT8 CNP COG2 COL1A1 COL1A2 COPA COPB1 COPB2 COPG1 COPS3 COPS6 COPS7A CPA4 CPD CPNE1 CPNE3 CPSF1 CPSF3 CRBN CREB3 CS CSDE1 CSE1L CSNK1E CST4 CST6 CSTA CSTB CTDNEP1 CTNNA1 CTNNB1 CTNND1 CTPS1 CTPS2 CTSA CTSB CTSC CTSD CTSV CTTN CUL1 CUL2 CUL3 CUL4B CYP51A1 DARS1 DARS2 DCAF7 DCD DCTN1 DCTN4 DCXR DDB1 DDI2 DDIT4 DDOST DDX1 DDX17 DDX21 DDX39B DDX3X DDX47 DDX5 DDX56 DHCR7 DHX15 DHX16 DHX30 DHX36 DHX9 DIS3 DMAP1 DMBT1 DNA2 DNAAF5 DNAJA1 DNAJA2 DNAJB2 DNAJB6 DNAJC11 DNAJC7 DNMT1 DPH1 DPYSL4 DRG1 DRG2 DSC1 DSC3 DSCC1 DSG2 DTL DYNC1H1 DYNC2H1 EBNA1BP2 ECD ECM1 ECPAS EEF1D EEF1G EEF2 EFTUD2 EID1 EIF2A EIF2B3 EIF2S1 EIF2S2 EIF2S3 EIF3A EIF3B EIF3D EIF3E EIF3F EIF3I EIF3L EIF4A1 EIF4A3 EIF4B EIF4G1 EIF4G2 EIF5 EIF5B EIF6 ELAVL1 ELOB ELP2 ELP3 EMC1 EMC3 EMD ENO1 ENO3 EPB41 EPB41L3 EPHA7 EPN2 EPPK1 EPRS1 EPS15 EPS15L1 ERCC2 ERGIC3 ERMP1 ESPL1 ETF1 ETFA ETNK1 EXOSC10 EXOSC2 EXOSC4 EXOSC9 EXT2 EZR FABP5 FADS1 FADS2 FAF1 FAF2 FAM199X FAM8A1 FANCA FANCD2 FANCI FANCL FAR1 FAR2 FARSA FARSB FASN FBL FBXO21 FBXO3 FDFT1 FDPS FEM1B FEN1 FIRRM FKBP4 FLII FLNA FLNB FLNC FLOT2 FLT4 FOXRED2 FSCN1 FUBP1 FUNDC2 FXN FXR1 FZR1 G3BP1 G6PD GAA GANAB GAPDH GAPVD1 GARS1 GART GATAD2B GCN1 GDI2 GEMIN4 GEMIN5 GET3 GGA3 GGCT GGCX GGH GLMN GLRX3 GLUL GLYR1 GM2A GMPS GNA11 GNAI3 GNAS GOLGA3 GOLGB1 GOT1 GPI GPS1 GSDMA GSN GSR GSS GSTP1 GTF2I GTF3C1 GTF3C3 GTF3C5 GUCY1B1 H2BC26 H4C1 HACD3 HACL1 HADHA HAL HARS1 HAUS5 HBA1 HBB HBS1L HDAC2 HDLBP HEATR1 HECTD1 HECTD3 HELLS HERC3 HERC4 HEXB HGS HIF1A HLA-A HLA-B HLA-DOA HLCS HLTF HM13 HMGCR HMGCS1 HMOX1 HNRNPA2B1 HNRNPC HNRNPD HNRNPH1 HNRNPK HNRNPL HNRNPM HNRNPU HNRNPUL1 HPRT1 HPS6 HSD17B4 HSP90AA1 HSP90AB1 HSP90B1 HSPA2 HSPA4 HSPA4L HSPA5 HSPA8 HSPA9 HSPB1 HSPD1 HSPH1 HTT HUWE1 IARS1 IARS2 IDE IDH1 IFNGR1 IFT56 IGF2BP1 IGF2BP2 IGF2BP3 IGF2R IK IL36G ILF2 ILF3 IMMT IMPA2 IMPDH2 INTS11 INTS7 IPO11 IPO5 IPO7 IPO8 IQGAP1 IREB2 IRS4 ISYNA1 ITCH ITGAV ITGB1 ITM2C IVL JAK1 JCHAIN JUP KARS1 KBTBD6 KCTD10 KDM5B KDM5C KEAP1 KHDRBS1 KHSRP KIF11 KIF1A KIF2C KIF3A KIF5B KIFAP3 KLC1 KLHL11 KLHL12 KLHL13 KLHL26 KMT5A KNTC1 KPLCE KPNA2 KPNB1 KTN1 LACRT LAMC1 LAMP1 LAP3 LARP1 LARP4B LARS1 LAS1L LBR LCLAT1 LCMT2 LCN1 LCN2 LCP1 LDHA LDHB LETM1 LGALS7 LMNA LMNB1 LMNB2 LNPEP LORICRIN LPCAT1 LRBA LRP10 LRPPRC LRR1 LRRC40 LRRC42 LRRC47 LRRC59 LSS LTA4H LTF LUC7L2 LYPLA1 LYZ LZTR1 MACO1 MACROH2A1 MAEA MAGED1 MAGED4 MAGT1 MAP1B MAP1S MAP3K1 MAP4 MARCHF6 MARCKS MARS1 MAT2A MAT2B MAVS MCCC1 MCL1 MCM10 MCM2 MCM3 MCM4 MCM5 MCM6 MCM7 MCMBP MDH1 MDH2 MDN1 ME1 MED16 MED23 MED24 MELK METAP2 MFAP1 MFAP3 MFN1 MFN2 MGA MIB1 MID1 MINDY1 MINDY2 MINDY3 MKI67 MKRN1 MMS22L MOAP1 MORC3 MORC4 MPI MPO MRPL3 MSH2 MSH6 MTA2 MTDH MTHFD1 MTHFD2 MTO1 MTOR MTR MTREX MTX1 MYC MYCBP2 MYH10 MYH9 MYL6 MYO1B MYO6 NAA15 NACA NAE1 NAP1L1 NASP NBN NCAM1 NCAPG NCAPG2 NCAPH NCCRP1 NCKAP1 NCLN NCOA4 NCR3LG1 NDUFA13 NDUFB10 NEDD8 NEFL NEFM NEIL3 NEK9 NEMP1 NEU2 NF2 NFE2L2 NFKB2 NFYC NGLY1 NME1 NOB1 NOC2L NOL11 NONO NOP2 NOP56 NPC1 NPEPPS NPLOC4 NPM1 NRAS NRDC NSF NSFL1C NSMCE4A NSUN2 NSUN5 NUB1 NUCLEOLIN NUDC NUDT5 NUFIP2 NUMA1 NUP107 NUP133 NUP153 NUP155 NUP160 NUP188 NUP205 NUP210 NUP214 NUP85 NUP88 NUP93 NUP98 OBI1 OCLN OCRL OFD1 OGA OGT OPTN ORC1 OTUD5 P4HB PA2G4 PABPC1 PABPC4 PABPC4L PAF1 PAPOLA PARP1 PC PCBP1 PCBP2 PCCA PCCB PCGF6 PCM1 PCNA PDCD4 PDCD6IP PDE12 PDIA3 PDIA4 PEBP1 PELO PES1 PEX5 PFAS PFKM PFKP PGD PGM3 PHB1 PHB2 PHF8 PHGDH PI4K2A PI4KA PIAS1 PIAS4 PIBF1 PIGK PIGR PIK3C2A PIK3R4 PIM3 PINK1 PIP PIP5K1A PJA1 PJA2 PKM PKP1 PLAA PLBD1 PLD3 PLEC PLS3 PMF1 PMPCA PNMA1 PNP PNPLA2 POF1B POLA2 POLD1 POLD2 POLDIP3 POLE POLG POLH POLR1B POLR2A POLR2B POLR2E POLR3A PPA1 PPAT PPIA PPIL4 PPM1G PPP1CA PPP1R7 PPP2R1A PPP2R2A PPP2R5D PPP2R5E PPP4C PPP6R3 PRDX1 PRDX2 PRDX6 PRH1 PRIM1 PRIM2 PRKAR1A PRKDC PRMT2IP PRMT5 PRP4K PRPF19 PRPF4 PRPF6 PRPF8 PRPSAP1 PRRC2A PRRC2C PRSS3 PSAT1 PSMA1 PSMA2 PSMA3 PSMA4 PSMA5 PSMA6 PSMA7 PSMB1 PSMB2 PSMB3 PSMB4 PSMB5 PSMB6 PSMB7 PSMC1 PSMC2 PSMC3 PSMC4 PSMC5 PSMC6 PSMD1 PSMD11 PSMD12 PSMD13 PSMD2 PSMD3 PSMD4 PSMD6 PSMD7 PSMD8 PTBP1 PTDSS1 PTOV1 PUF60 PYGL QARS1 QPCT QSOX1 QTRT2 RAB5C RAB7A RABGEF1 RACGAP1 RACK1 RAD18 RAD21 RAD23A RAD23B RAD50 RAD51C RADX RANBP2 RANGAP1 RARS1 RASA1 RBM14 RBM17 RBM27 RBM39 RCC2 RDH10 RDH11 RDX RECQL RFC1 RFC2 RFC3 RFT1 RFWD3 RHOBTB3 RHOT2 RHPN2 RIOK3 RMND1 RNF149 RNF167 RNF168 RNF187 RNF216 RNF220 RNF25 RNF31 RNF40 RNGTT RNH1 RNPEP RPA1 RPAP3 RPL10 RPL10A RPL11 RPL13 RPL13A RPL14 RPL15 RPL18 RPL18A RPL19 RPL22 RPL23 RPL23A RPL24 RPL26 RPL27 RPL29 RPL3 RPL30 RPL31 RPL4 RPL5 RPL6 RPL7 RPL7A RPL7L1 RPL8 RPLP0 RPLP2 RPN1 RPN2 RPS10 RPS11 RPS13 RPS14 RPS15A RPS16 RPS17 RPS18 RPS20 RPS23 RPS25 RPS3 RPS3A RPS4X RPS6 RPS7 RPS8 RPS9 RPSA RRBP1 RRM1 RRM2 RTCB RTL8C RTN3 RUSF1 RUVBL1 RUVBL2 S100A14 S100A16 S100A7 S100A8 S100A9 S100P SAMHD1 SAP30BP SARAF SARS1 SCAF11 SCAMP3 SCCPDH SCFD1 SCGB1D2 SCML2 SDR9C7 SEC11A SEC23A SEC24C SEC61A1 SEC62 SEC63 SELENOS SEMG1 SEMG2 SEPTIN11 SEPTIN2 SEPTIN7 SERBP1 SERPINA12 SERPINA3 SERPINB1 SERPINB12 SERPINB2 SERPINB3 SERPINB4 SERPINB7 SERPINB8 SERPINE2 SERPINH1 SET SETDB1 SF3A1 SF3B1 SF3B2 SF3B3 SFN SFPQ SFXN1 SGCE SGSH SGTA SH3GLB1 SHCBP1 SHMT1 SHMT2 SKAP2 SKIC3 SKP2 SLC12A2 SLC1A5 SLC25A13 SLC25A3 SLC25A5 SLC27A4 SLC30A6 SLC38A1 SLC38A10 SLC38A12 SLC39A14 SLC3A2 SLC4A2 SLC5A6 SLC6A15 SLC6A8 SLC7A5 SLFN11 SMARCA1 SMARCA5 SMARCB1 SMARCC1 SMC1A SMC2 SMC3 SMC4 SMC6 SMCR8 SMG8 SMPD4 SNAP47 SND1 SNRNP200 SNRPA1 SNW1 SNX1 SNX14 SNX2 SNX4 SNX7 SNX9 SOD1 SORT1 SPAG5 SPAG9 SPART SPCS3 SPEN SPG11 SPRR1B SPRR2G SPRR3 SPRTN SPTBN1 SPTLC1 SQSTM1 SRM SRP54 SRP68 SRPRB SRRM2 SRSF1 SRSF11 SRSF9 SSR4 SSRP1 ST13 STAT1 STAU1 STIP1 STK26 STT3A STX5 STXBP2 SUMO1 SUMO2 SUPT16H SUV39H1 SV2A SWAP70 SYNCRIP TALDO1 TAP2 TARS1 TASOR TBC1D15 TBCD TBL3 TCAF1 TCEAL4 TCEAL9 TCERG1 TCP1 TDP2 TECR TEDC1 TELO2 TENT2 TF TFRC TGM1 TGM3 THADA TIPIN TKT TLE3 TLN1 TM9SF3 TMBIM6 TMCO1 TMED9 TMEM161A TMEM161B TMEM245 TMEM259 TMEM43 TMEM59 TMEM63A TMPO TMX2 TNFAIP1 TNFRSF10D TNKS TNKS2 TNPO1 TOLLIP TOM1 TOM1L1 TOM1L2 TOP1 TOP2A TOP2B TOP3A TOX4 TP53 TPI1 TPM1 TPM3 TPP1 TPR TRAFD1 TRAP1 TRAPPC8 TRIM11 TRIM26 TRIM27 TRIM28 TRIM32 TRIP12 TRIP13 TRMT1 TRO TRPC4AP TRRAP TSC2 TSPAN10 TTC1 TTC21B TTC4 TTLL12 TUBA1B TUBB TUBB2A TUBB3 TUBG1 TUBGCP2 TUFM TUSC3 TXLNA TXLNG TXN U2SURP UBA1 UBA6 UBAC1 UBAP2L UBE2O UBE3A UBE3C UBE4A UBE4B UBL7 UBQLN2 UBQLN4 UBR4 UBXN1 UBXN7 UCHL5 UCK2 UFD1 UHRF1 UIMC1 UMPS UNC45A UPF1 URB1 URB2 UROD USP11 USP14 USP25 USP38 USP48 USP5 USP7 USP9X UTP18 UTP4 UTP6 UXT VARS1 VAT1 VCL VCP VCPIP1 VDAC1 VDAC2 VIM VPS16 VPS18 VPS33A VPS35 VPS45 VPS4A VSIG8 WASHC5 WBP2 WDR12 WDR26 WDR35 WDR36 WDR43 WDR6 WDR77 WFS1 WLS WRAP73 WRN WRNIP1 XAB2 XBP1 XPO1 XRCC3 XRCC5 XRCC6 YARS1 YBX1 YIPF5 YME1L1 YOD1 YWHAE YWHAQ YWHAZ ZBTB33 ZC3H11A ZC3H14 ZC3HAV1 ZCCHC12 ZFYVE16 ZG16B ZMPSTE24 ZMYM2 ZNF451 ZNF724 ZRANB1 ZSWIM6 ZUP1 ZWINT
Column: 12964_2025_2091_MOESM11_ESM.xlsx-CRBN_BTZ_vs_CRBN_BTZ_POM-Genes

Paper: PMC11841277
